Paper: PMC9096836
Gene lists read by software from the paper's tables and supplementary files (Rummagene). Names were converted to human gene symbols, whatever the organism studied; row order is not kept.

Column: Table_1.docx-0-Antibodies
Caption: subpopulations were measured from fresh EDTA blood samples using multicolor flow cytometry panels ( **Supplementary Table 1**)  List of all fluorochrome monoclonal antibodies used for flow cytometric analysis  Click here for additional data file
Genes (14): CXCR3, B3GAT1, CD38, CCR6, CD8A, CCR7, CD27, IL7R, CD19, CR2, PTPRC, PECAM1, CD4, CXCR5
